Gene lists read by software from the paper's tables and supplementary files (Rummagene). Names were converted to human gene symbols, whatever the organism studied; row order is not kept.

Genes (16): CD1C, CCR7, ITGAM, VSIG4, MS4A4A, CD4, IRF5, PTGS2, HLA-DPA1, HLA-DQB1, HLA-DRA, CD79A, ITGAX, CD8A, CD8B, NRP1
Column: fmolb-09-805887.nxml--Immune_cell
Caption: and dendritic cell’s biomarkers (HLA-DPB1, HLA-DQB1, HLA-DRA, HLA-DPA1, CD1C, NRP1, and ITGAX) in SKCM (**Table 2**)  Correlation analysis between FAT10 and biomarkers of immune cells in SKCM via GEPIA databaseB cellCD79ACD8+ T cellCD8BCD4+ T cellM1 macrophageIRF5PTGS2M2 macrophageVSIG4MS4A4ANeutrophilITGAMCCR7Dendritic cellHLA-DQB1HLA-DRAHLA-DPA1CD1CNRP1ITGAX

Paper: PMC8921645
